Paper: PMC10924953
Gene lists read by software from the paper's tables and supplementary files (Rummagene). Names were converted to human gene symbols, whatever the organism studied; row order is not kept.

Column: 42003_2024_5978_MOESM4_ESM.xlsx-S6-Unnamed_1
Genes (8): NXPH4, HSD17B6, PAX9, SLC25A21, PRIM1, FTO, SDR9C7, IRX3

Column: 42003_2024_5978_MOESM4_ESM.xlsx-S7-Supplementary_Data_7_Expression_of_snoring_genes_across_54_tissues_from_GTEx_v8; 42003_2024_5978_MOESM4_ESM.xlsx-S7-Unnamed_1
Genes (13): SLC25A21, MSRB3, ALDH2, SDR9C7, NAA25, NXPH4, PAX9, BDNF, FTO, IRX3, PRIM1, HSD17B6, VTI1A
